Paper: PMC4860179
Gene lists read by software from the paper's tables and supplementary files (Rummagene). Names were converted to human gene symbols, whatever the organism studied; row order is not kept.

Column: NIHMS720025-supplement-Supplementary___Appendix__online_only_material__etc__.doc-0-Gene
Caption: for heart disease, one had a skin exam and one underwent an eye exam (**Table S1**)
Genes (19): APOB LDLR BRCA1 MYH7 BRCA2 MYBPC3 SLC4A1 RYR1 PROS1 KCNE1 SDHC PMS2 SGCE FLCN PKP2 MSH6 MT-ND4 CCR5 PKD1

Column: nihms720025.nxml--Gene_s
Caption: of Medical Genetics list of genes and variants recommended for return of incidental findings (**Table 2**)  Participant ResultsBRCA1, BRCA2LDLR, APOBMYH7FLCNKCNE1MSH6, PMS2RYR1PKP2PROS1MYBPC3SDHCMTND4SGCEPKD1CCR5SLC4A1
Genes (13): MYH7 MYBPC3 CCR5 SGCE PKP2 PROS1 MT-ND4 SLC4A1 SDHC RYR1 FLCN PKD1 KCNE1
